Gene lists read by software from the paper's tables and supplementary files (Rummagene). Names were converted to human gene symbols, whatever the organism studied; row order is not kept.

Genes (8): MIA CSPG4 DCT CD274 HSPA1A S100B MET PMEL
Column: pharmaceuticals-13-00475.nxml--Protein_Marker
Caption: markers and their functions, as described and identified in this review, is presented in **Table 2**  Summary of potential melanoma-derived EV protein markers as described in this reviewHSP70Caveolin-1Mel-CAMMart-1TRP-1TRP-2PMELVLA-4CSPG4METMIAS100BPD-L1

Paper: PMC7766072
